Source: Rummagene, which extracts columns of genes from supplementary tables. Genes are given as human symbols even where the study used another organism, and not in the table's order.

Genes (19): FAU HTR1E PSMD1 RPS13 RPS15 RPS16 RPS17 RPS18 RPS19 RPS20 RPS21 RPS23 RPS24 RPS25 RPS26 RPS27 RPS28 RPS29 RPS5
Column: 12934_2024_2604_MOESM1_ESM.xlsx-Staph_antibiotic-Sample_No; 12934_2024_2604_MOESM1_ESM.xlsx-Biofilm_staph-Sample_No

Paper: PMC11700447
